Paper: PMC12217303
Gene lists read by software from the paper's tables and supplementary files (Rummagene). Names were converted to human gene symbols, whatever the organism studied; row order is not kept.

Column: 41598_2025_Article_6862.nxml-Table_2-Name
Genes (9): AKT1 EGFR GAPDH IL1B MAPK3 SRC STAT3 TLR4 TP53
